Source: Rummagene, which extracts columns of genes from supplementary tables. Genes are given as human symbols even where the study used another organism, and not in the table's order.

Genes (820): A1BG ABCF2 ABHD14A ABTB1 ACADM ACAT2 ACBD6 ACD ACP5 ACTN4 ACYP2 ADAM8 ADIPOR1 AFF4 AIF1 AKAP7 AMD1 ANKRD11 ANKRD13D ANKRD28 ANKRD44 ANP32E ANTKMT ANXA1 AOAH AP1G2 AP2B1 AP3M2 AP3S1 API5 APOBEC3C APOBEC3H AQP3 ARFRP1 ARHGAP18 ARHGEF3 ARHGEF6 ARID4A ARID4B ARID5B ARL2 ARL3 ARL8B ARLN ARMC1 ARRDC3 ASB8 ASCC2 ATF6 ATF7IP2 ATG3 ATP1A1 ATP1B1 ATP2A3 ATXN10 AUTS2 AZIN1 B4GALT1 BATF BBX BCAP29 BCL11B BCL2 BCL7C BDP1 BEX2 BIRC3 BLOC1S1 BNIP3L BRIX1 BRWD1 BTG2 BTG3 C16orf54 C19orf25 C1orf122 C1orf162 C1orf52 C21orf91 C3AR1 C5orf24 C6orf62 C9orf78 CALCOCO2 CAND1 CAPG CAPN1 CAPRIN1 CAPZA1 CAPZA2 CARD11 CARD16 CARD8 CARS1 CBLB CCAR2 CCDC167 CCDC25 CCDC57 CCDC69 CCDC91 CCL3L3 CCL4 CCL4L2 CCL5 CCNG1 CCR5 CCR7 CCT5 CD14 CD226 CD28 CD3D CD4 CD40LG CD5 CD55 CD58 CD59 CD63 CD7 CD70 CD74 CD81 CD8A CD8B CD9 CD96 CDC25B CDC37L1 CDC40 CDC42EP3 CDC42SE1 CDC73 CDKN1A CDKN1B CDKN2C CEBPB CEMIP2 CEP350 CHCHD10 CHCHD3 CHD9 CHIC2 CHMP1B CHMP3 CHMP4B CHRAC1 CHTOP CISD2 CISH CITED2 CKAP2 CKLF CKS2 CLIC3 CLNS1A CLU CMC1 CMIP CMTM3 CMTR2 CNIH4 CNTRL COA6 COPS2 COPS7A COX19 COX20 COX5A COX7A2L CRIP1 CS CSNK2A1 CSNK2B CSRNP1 CSRP1 CST3 CTDNEP1 CTDSP1 CTLA4 CTNNB1 CTNNBL1 CTSA CTSB CTSH CTSW CUEDC2 CUTA CUTC CWC27 CXCL8 CXCR3 CXCR6 CYB5B CYB5R3 CYSTM1 CYTH4 CYTIP DAXX DDAH2 DDX3X DDX54 DENR DERL2 DGLUCY DHRS7 DHX15 DHX29 DHX36 DIAPH1 DIMT1 DLD DMAC1 DMAC2 DNAJB1 DNAJC2 DNAJC3 DNAJC9 DNMT1 DNPEP DNTTIP1 DOCK2 DOCK8 DONSON DPM2 DPP3 DR1 DUSP1 DUSP23 DUSP4 DYNC1LI1 DYNLT3 E2F4 EED EEF1AKMT2 EEF1E1 EIF2AK2 EIF2D EIF3D EIF4A3 EIF4E ELOF1 EMB EMC10 EMC8 ENOSF1 EPM2AIP1 ERAP2 ERO1A ERP44 ESF1 ETFB EXOC7 EXOSC7 EXOSC9 F2R FAM120AOS FAM133B FAM204A FAM32A FAS FASTK FBXL15 FBXO25 FCER1G FCMR FIS1 FKBP11 FKBP2 FLOT1 FLYWCH2 FNDC3B FPGS FUOM G3BP2 GABARAP GABARAPL1 GADD45B GALK1 GALM GALNT2 GEMIN7 GFAP GFI1 GGNBP2 GID8 GIMAP6 GIMAP7 GIT2 GLG1 GLIPR1 GLIPR2 GLRX GLRX5 GLUD1 GLUL GMPS GNAI2 GNGT2 GNLY GNPTAB GOLGA8B GOLPH3 GORASP2 GPBP1L1 GPR155 GPR183 GPS1 GRAMD1A GRHPR GRK6 GRSF1 GTF2I GZMB GZMK H1-10 H2AZ1 HAVCR2 HAX1 HBB HBP1 HCFC1R1 HCST HDDC3 HELB HGS HIF1A HIRIP3 HLA-DPA1 HLA-DPB1 HLA-DQA1 HLA-DQB1 HLA-DRA HLA-DRB1 HLA-DRB5 HMGN2 HMOX2 HNRNPH2 HNRNPL HNRNPLL HOPX HSH2D HSP90AA1 HSPA1A HSPA1B HSPA4 HSPA5 HSPD1 HSPE1 HSPH1 HTATSF1 ICAM2 ICE2 ID2 IDI1 IER3 IER3IP1 IFI44 IFITM2 IFITM3 IFNG IFRD1 IKBKE IKBKG IKZF1 IKZF3 ILF2 IMPDH2 ING4 INPP4A IP6K2 IQGAP1 IQGAP2 ISCA2 ISG20 ITGA1 ITGB1 ITGB2 JAGN1 JAML JOSD1 JOSD2 KIDINS220 KLF13 KLF2 KLHDC2 KLRC1 KLRD1 KPNA2 LAG3 LAMP2 LAPTM4A LARS1 LASP1 LBR LDLRAD4 LGALS1 LGALS3 LIX1L LMAN1 LONP2 LRBA LRP10 LRPAP1 LRRC47 LSR LTAP1 LYSMD2 LYST MAGED2 MAL MALT1 MAP3K8 MAPK1IP1L MARCKSL1 MARK3 MAT2A MAX MBP MCRIP1 MCRIP2 MCUB ME2 MED27 MEI1 MESD MFF MFSD11 MGAT1 MGMT MLX MMADHC MOB2 MOB3A MORF4L2 MOSPD3 MPC1 MPPE1 MR1 MRPL11 MRPL13 MRPL21 MRPL42 MRPS23 MRPS26 MRPS5 MRPS9 MSL2 MSN MT1F MT1X MT3 MTCH1 MTF2 MTHFD2 MTLN MTREX MX2 MYBL1 MYG1 MYL12A MZB1 NABP2 NAE1 NAMPT NARF NARS1 NCF4 NCOA4 NDUFA11 NDUFAF2 NECAP1 NELFCD NFKBIA NFU1 NHLRC3 NIFK NINJ2 NIP7 NKAP NME4 NMRAL1 NOB1 NONO NOP53 NR4A2 NSL1 NT5C3A NUBP2 NUCB2 NUDT22 NUDT5 OAS1 ODC1 OPTN ORMDL2 OS9 OSER1 OSTF1 OTUB1 OXA1L P2RY8 PAFAH1B2 PAFAH1B3 PARVG PBDC1 PBXIP1 PCID2 PDCL3 PDE4B PDE4D PDIA4 PDZD11 PELO PERP PEX39 PFDN1 PFDN4 PFKFB3 PHB1 PHF5A PHTF2 PIGP PIM2 PIM3 PITPNC1 PLAAT3 PLAC8 PLEK PNKD PNPLA2 POLR1D POLR2C POLR2J3 POP4 POP5 POP7 PPHLN1 PPP1CB PPP1R11 PPP1R15A PPP1R7 PPP1R8 PPP2R2A PPP3CC PPP4R3A PRCC PREX1 PRF1 PRKAR1A PRKCB PRKCH PRNP PRPF19 PRPF38A PRR14 PSAT1 PSIP1 PSMA3 PSMA6 PSMB5 PSMC6 PSMD12 PSMD3 PSMD6 PSME3IP1 PSMG2 PSMG3 PSMG4 PTCD3 PTGDR PTGER2 PTGER4 PTGES2 PTMS PTPN4 PTPN7 PTTG1 PTTG1IP PUF60 PXN PYCR2 PYROXD1 QRICH1 RAB18 RAB27A RAB8B RABGAP1L RABIF RAD23B RAMAC RANBP1 RANGRF RAP1GDS1 RASGRP1 RASGRP2 RBM3 RBM33 RCHY1 REXO2 RFXANK RHBDD2 RHNO1 RILPL2 RIPOR2 RNASEH1 RNASEH2B RNF10 RNF11 RNF113A RNF125 RNF126 RNF181 RNF187 RNF34 RNPEPL1 RO60 RPL22L1 RPL39L RPL7L1 RPN1 RPP30 RPS6KB2 RRP15 RTCA RTF2 RUVBL2 RWDD4 S100A6 S100PBP S1PR4 SAFB2 SAMSN1 SAR1A SAT1 SAYSD1 SBNO1 SCCPDH SCML4 SCRN2 SDHA SDHAF2 SEC61A1 SEC62 SELENOT SELL SEMA4D SERPINB6 SERTAD1 SETD5 SFT2D1 SGTA SH2B1 SH2D1A SH3BP5 SHC1 SIPA1 SIRPG SIT1 SKAP2 SLA2 SLAMF7 SLBP SLC25A3 SLC35H1 SLC38A2 SLC39A1 SLC44A2 SLC7A5 SLF1 SMARCC2 SMC4 SMC5 SMG1 SMIM20 SMIM3 SMPD3 SMU1 SMUG1 SNAPC5 SNRNP35 SNRNP40 SNRPE SNX5 SOCS3 SOD2 SON SORL1 SP140L SPNS3 SPON2 SPRY1 SRD5A3 SREK1 SREK1IP1 SRPRA SRPRB SRSF10 SRSF11 SSRP1 ST13 ST3GAL5 STAMBP STARD3 STIM2 STMN1 STN1 STOM STOML2 STRAP STXBP3 SYNE1 SYTL3 TAB2 TACC1 TACO1 TAF11 TANK TASOR TBCD TBPL1 TCEAL4 TCERG1 TESPA1 TFAM THEMIS THEMIS2 TIGIT TIMM8B TLE3 TLK1 TMBIM1 TMC6 TMED2 TMED9 TMEM109 TMEM11 TMEM167A TMEM243 TMEM70 TMPO TMX2 TMX4 TNFRSF14 TNFRSF18 TNFRSF4 TNFSF13B TNIK TOB1 TOR3A TOX TPD52L2 TPST2 TRAT1 TREM2 TRIM13 TRIM38 TRIM69 TRMT6 TSPAN5 TSR2 TSR3 TSSC4 TTC3 TUT4 TXNDC12 TXNIP TYROBP TYW3 UBA3 UBA5 UBASH3A UBE2V2 UBXN11 UHMK1 UPF2 UPF3A UPP1 UQCC5 UQCRQ USP10 USP33 USP48 VDAC1 VPS36 VPS72 WBP2 WDR33 WSB1 XCL1 XCL2 XPA YIPF3 YME1L1 YPEL3 ZAP70 ZBED11 ZBTB1 ZC3H12A ZCCHC7 ZDHHC6 ZFAND2A ZFAND3 ZFYVE27 ZFYVE28 ZNF148 ZNF207 ZNF428 ZNF430 ZNF511 ZNF524 ZNF593 ZNF638 ZNF683 ZNF721 ZNF800 ZNF880 ZNFX1 ZSWIM7
Column: elife-77335-supp3.xlsx-NKT_cells-gene

Genes (1926): AAK1 AASDHPPT ABCB1 ABHD14B ABHD15 ABHD17A ABI3 ABLIM1 ABRACL ACAA2 ACADS ACADVL ACAP2 ACAT1 ACLY ACO2 ACOT7 ACP1 ACP5 ACSF3 ACSL3 ACSL5 ACSS1 ACTL6A ACTN4 ADA ADAP1 ADCY3 ADD1 ADD3 ADGRE5 ADGRG3 ADIPOR1 AFAP1L2 AFF4 AFG3L2 AFTPH AGO2 AHCYL1 AHI1 AHNAK AHSA1 AIF1 AIFM2 AK2 AKAP17A AKAP5 AKAP8 AKR1A1 AKR1B1 AKR7A2 AKTIP ALAD ALAS1 ALG5 ALG8 ALKBH7 ALOX5AP ANAPC15 ANKRD11 ANKRD12 ANKRD28 ANKRD39 ANKS3 ANTKMT ANXA1 ANXA11 ANXA2 ANXA2R ANXA5 ANXA6 AOAH AP1M1 AP1S1 AP2A1 AP2M1 AP3M2 AP3S1 APIP APMAP APOBEC3G APOBEC3H APOBR APOC2 APOL1 APOL3 AQP3 ARAP2 ARB2A ARCN1 AREG ARF6 ARFRP1 ARHGAP15 ARHGAP25 ARHGAP9 ARHGEF1 ARID4B ARID5B ARL14EP ARL4C ARMCX6 ARPC1A ARPC1B ARPC2 ARPC4 ARPP19 ARV1 ASH2L ASL ATF6B ATF7IP2 ATG2A ATG3 ATG4B ATG5 ATIC ATM ATP1A1 ATP2A1 ATP2A3 ATP5F1A ATP5F1B ATP5F1C ATP5MC1 ATP5PD ATP6V0C ATP6V1B2 ATP6V1D ATP6V1F ATP8B4 ATXN10 AUTS2 B3GAT3 B3GNT7 B4GALT1 B4GALT5 BABAM1 BABAM2 BAD BAK1 BANF1 BATF BAZ1A BAZ1B BBLN BCAS4 BCL11B BCL2 BCL2A1 BCL2L11 BCL2L13 BEX2 BEX4 BHLHE40 BIN3 BIRC2 BIRC3 BLOC1S6 BLVRA BLVRB BOLA3 BOP1 BPTF BRD3 BRI3 BSG BST2 BTG1 BTG2 BTG3 BUD31 BZW1 BZW2 C11orf21 C12orf57 C12orf75 C15orf40 C15orf61 C19orf12 C1D C1GALT1 C1QBP C1orf162 C1orf21 C1orf35 C1orf52 C1orf56 C21orf91 C22orf39 C2orf68 C3AR1 C8orf33 CACUL1 CALCOCO1 CALCOCO2 CALM1 CALR CAMK1 CAMK4 CANX CAPG CAPN1 CAPN12 CAPN2 CAPZA1 CAPZB CARD16 CARD19 CARF CASP1 CASP10 CASP3 CASP7 CBFB CBR1 CBR4 CBX6 CCDC12 CCDC137 CCDC167 CCDC28B CCDC34 CCDC50 CCDC59 CCDC69 CCDC88B CCL3 CCL3L3 CCL4L2 CCL5 CCND2 CCND3 CCNG1 CCNH CCNJL CCNL1 CCR5 CCR7 CCSER2 CCT2 CCT6A CCZ1 CD151 CD160 CD164 CD2 CD244 CD247 CD27 CD28 CD300A CD320 CD37 CD38 CD3D CD3E CD3G CD4 CD40LG CD44 CD46 CD47 CD48 CD5 CD55 CD6 CD63 CD7 CD70 CD74 CD81 CD82 CD8A CD8B CD9 CDC123 CDC42EP3 CDC42SE1 CDC42SE2 CDC5L CDIP1 CDIPT CDK4 CDK9 CDKN1A CDKN1B CDKN2A CDS2 CDV3 CEBPB CEBPD CEBPZOS CELF1 CEP350 CEP57 CERS2 CERS5 CFAP298 CFAP97 CFLAR CGGBP1 CHCHD2 CHD4 CHD6 CHD9 CHMP2A CHMP4A CHMP6 CHORDC1 CHPF CHST11 CHST12 CHTOP CIAO2A CIB1 CIDEB CIMIP2B CINP CISH CITED2 CKLF CKS1B CKS2 CLEC2B CLEC2D CLIC3 CLINT1 CLIP1 CLN3 CLN8 CLNK CLPX CMC1 CMC2 CMIP CMTM3 CMTM7 CNDP2 CNIH1 CNN2 CNOT6L CNOT7 COA1 COA5 COA8 COG4 COMMD7 COMMD8 COMMD9 COMT COMTD1 COPE COPS2 COPS7B COPZ1 COQ7 CORO1B COTL1 COX19 COX20 COX5A CPNE1 CPNE7 CPSF3 CPSF6 CRACR2B CRBN CREBZF CREM CRIP1 CRTAM CSDE1 CSF1 CSNK1D CSNK1G3 CSNK2B CST3 CSTB CSTF3 CTBS CTDNEP1 CTDP1 CTLA4 CTNNB1 CTNNBIP1 CTNNBL1 CTSA CTSC CTSD CTSH CTSL CTSW CTSZ CUEDC2 CUL1 CUL2 CUL3 CWC27 CWF19L1 CWF19L2 CXCR3 CXCR6 CXXC1 CXXC5 CYB5A CYBC1 CYC1 CYFIP2 CYP20A1 CYREN CYRIB CYTH1 CYTH4 CZIB DAPK2 DAPK3 DAZAP2 DCAF11 DCAF13 DCAF5 DCAF8 DCK DCTN2 DCTPP1 DCXR DDA1 DDB1 DDB2 DDOST DDT DDX1 DDX19A DDX19B DDX27 DDX49 DDX5 DDX54 DEF6 DEGS1 DEK DENND10 DENND2D DENND6B DERA DEXI DFFA DGKA DHRS1 DHRS3 DHX36 DIAPH1 DLD DLST DMAC1 DNAJA1 DNAJB1 DNAJB11 DNAJC21 DNAJC4 DNAJC7 DNM1L DNM2 DNMT1 DNMT3A DNTTIP1 DOCK2 DOCK5 DONSON DPF2 DPM2 DPP3 DPP4 DRG1 DSTN DTD1 DTNBP1 DUSP1 DUSP10 DUSP23 DUSP4 DYNC1LI1 DYNLT3 DZIP3 EBNA1BP2 ECE1 ECH1 ECHDC2 ECHS1 ECI1 ECI2 EED EEF1A1 EEIG1 EFTUD2 EGLN2 EHMT1 EIF2AK1 EIF2B1 EIF2B2 EIF3B EIF3I EIF3J EIF4A1 EIF4A2 EIF4A3 EIF4EBP1 EIF4G1 EIF5A ELAC2 ELL2 ELMO1 ELOF1 ELOVL5 ELP2 ELP6 EMC10 EMC2 EMC8 EMD EMG1 EML2 EML3 EMP3 ENO1 ENSA ENTPD1 EPAS1 EPB41 EPRS1 EPS15 EPS8L2 ERAP2 ERCC1 ERCC5 ERGIC1 ERI3 ERLEC1 ERN1 ERP44 ERV3-1 ESD ESYT1 ETFB ETFRF1 ETHE1 ETNK1 EVL EXOC7 EXOG EXOSC1 EXOSC5 EXOSC7 EXOSC9 EZH2 EZR F2R FABP5 FAIM FAM107B FAM120AOS FAM174C FAM3C FAM89B FANCF FARSB FAS FASTK FBH1 FBL FBXO2 FBXO25 FBXO4 FBXO6 FCER1G FCGBP FCMR FDPS FECH FES FEZ2 FGFR1OP2 FGR FH FHL3 FIBP FKBP11 FKBP3 FKBP8 FLI1 FLII FLNA FLT3LG FLYWCH2 FNBP4 FOSL2 FOXP1 FPGS FRG1 FRMD4B FSD1 FTSJ3 FUCA1 FUCA2 FUOM FURIN FUS FXR1 FXYD5 FYB1 FYN FYRD1 G3BP1 G6PD GABARAP GABARAPL1 GABARAPL2 GADD45B GADD45G GALE GALM GALNT1 GALNT2 GANAB GBP1 GBP2 GBP4 GBP5 GCDH GCHFR GCSH GDE1 GDI1 GFAP GFOD1 GFUS GGA1 GGCX GHITM GID8 GIMAP1 GIMAP2 GIMAP4 GIMAP7 GINS2 GIT2 GLCCI1 GLIPR1 GLIPR2 GLO1 GLRX GLUD1 GLUL GMCL1 GMDS GMFG GMIP GMPR2 GMPS GNG2 GNGT2 GNL3 GNLY GNPTAB GOLGA4 GOLIM4 GOLPH3 GON7 GOPC GPA33 GPAA1 GPANK1 GPN2 GPN3 GPR108 GPR183 GPR34 GPR68 GPR82 GPRIN3 GPSM3 GRAMD1A GRAP2 GRHPR GRIPAP1 GRK2 GSN GSTK1 GSTP1 GTF2E2 GTF2I GTPBP8 GUSB GYG1 GZMA GZMB GZMH GZMK GZMM H1-2 H2AC25 H3-3A H4C3 HACL2 HAPLN3 HAUS1 HAVCR2 HAX1 HBB HCST HDAC2 HDDC2 HDHD5 HDLBP HELLS HELZ HENMT1 HERC1 HERPUD1 HEXA HIGD1A HIGD2A HIP1 HK1 HLA-DPA1 HLA-DPB1 HLA-DQA1 HLA-DQB1 HLA-DRA HLA-DRB1 HLA-DRB5 HLA-E HLA-F HMCES HMG20B HMGN1 HMGN3 HMGN4 HNRNPAB HNRNPD HNRNPLL HOOK3 HOPX HOXB2 HPCAL1 HPF1 HPGD HPRT1 HSD17B10 HSF1 HSH2D HSP90AA1 HSP90B1 HSPA14 HSPA1A HSPA1B HSPA5 HSPA8 HSPA9 HSPB1 HSPE1 HSPH1 HTRA2 HYCC1 HYCC2 ICAM1 ICAM2 ICE1 ICOS ID2 ID3 IDS IFI27 IFI27L1 IFI44 IFI44L IFI6 IFITM1 IFITM10 IFITM3 IFNAR2 IFNG IFNGR1 IFT52 IGFBP2 IKBIP IKBKG IKZF1 IL12RB1 IL16 IL1B IL2RB IL32 IL7R ILF3 ILK IMPDH1 IMPDH2 ING3 INO80E INPP1 INPP4A INPP4B INPP5D INTS13 IPCEF1 IRAG2 IRF2BP2 IRF2BPL IRF4 IRF8 ISCA1 ISCA2 ISCU ISG20 ISG20L2 ISOC2 ISYNA1 ITGA1 ITGA4 ITGAE ITGAL ITGAX ITGB2 ITGB7 ITK ITM2C ITPA ITPK1 ITPR2 IVD JADE1 JAGN1 JAK1 JAML JARID2 JMJD1C JPT1 JUN JUNB KANSL1 KARS1 KAT5 KATNBL1 KCNAB2 KCTD20 KCTD5 KDM4B KEAP1 KIF22 KIF2A KIR2DL4 KLF2 KLF6 KLHDC3 KLHL23 KLHL6 KLRB1 KLRC1 KLRC2 KLRD1 KLRF1 KLRG1 KMT2A KMT2C KRCC1 KRI1 KRR1 KRT81 KRT86 KRTCAP2 LAG3 LAGE3 LAMP1 LAMP2 LAPTM5 LARS1 LAS1L LASP1 LAT LAT2 LAYN LBH LBR LCMT1 LDHA LDLRAD4 LEPROTL1 LETMD1 LGALS1 LGALS3 LIMS1 LITAF LIX1L LLPH LMAN2 LMBRD1 LMF2 LMO4 LPAR2 LPAR6 LPIN2 LPXN LRBA LRRC59 LSM12 LSM2 LSM3 LSM4 LSM5 LSM8 LSP1 LST1 LTB LTV1 LUC7L2 LY9 LYAR LYN LYRM2 LYSMD2 MACF1 MACROH2A1 MAD1L1 MAD2L2 MAF MAFF MAGED2 MAGEH1 MAGOHB MAGT1 MAL MAML3 MANF MAP1LC3A MAP2K2 MAP2K7 MAP3K7 MAP4 MAP4K1 MAPK1 MAPK13 MARCHF6 MARCKSL1 MARK2 MAT2B MATK MAZ MBD4 MBNL1 MCCC2 MCM2 MCM3 MCM4 MCM5 MCM6 MCM7 MCRIP2 MCTP2 MCUB MCUR1 MDFIC MDH1 MEA1 MED27 MESD METRNL METTL13 METTL21A METTL23 METTL9 MFAP1 MFF MFGE8 MGAT2 MGAT4A MGME1 MGST2 MIF MIF4GD MIIP MIMS1 MKKS MKRN1 MLEC MLF2 MMD MNAT1 MOB3A MORF4L2 MPC1 MPDU1 MPG MPHOSPH6 MPHOSPH8 MPST MRE11 MRPL1 MRPL11 MRPL12 MRPL15 MRPL23 MRPL27 MRPL32 MRPL36 MRPL49 MRPL51 MRPS14 MRPS18B MRPS18C MRPS23 MRPS26 MRPS27 MRPS34 MRPS5 MRTO4 MSH2 MSN MSRA MT-ATP8 MT-ND4 MT-ND4L MT-ND6 MT1E MT1F MT1X MT2A MT3 MTCH2 MTERF4 MTF2 MTHFD1 MTHFD2 MTIF3 MTLN MTMR14 MTX2 MX1 MX2 MXD1 MYC MYCBP MYG1 MYL6B MYO9B MZT2B N4BP2L1 NAA10 NAA16 NAAA NAALADL1 NABP2 NADK NAMPT NAP1L4 NASP NBL1 NBR1 NCALD NCAM1 NCAPH2 NCF4 NCOR2 NCR3 NDFIP1 NDFIP2 NDUFA10 NDUFA11 NDUFA13 NDUFA8 NDUFC1 NDUFS4 NDUFS8 NDUFV3 NECAP2 NEDD8 NEDD9 NELFA NENF NFATC2 NFKB2 NFKBIL1 NFKBIZ NFU1 NHLRC3 NHP2 NINJ1 NINJ2 NIPBL NIPSNAP2 NIT1 NKAP NKG7 NKTR NLRC5 NMD3 NME1 NMRAL1 NMT2 NNT NOAZFP NOL11 NONO NOP14 NOP58 NOSIP NPM3 NR1H2 NR4A1 NRAS NRBF2 NRBP1 NSFL1C NSMCE1 NSMCE3 NSMCE4A NSUN5 NT5C NT5C3A NT5C3B NUB1 NUBP1 NUCB1 NUCB2 NUCLEOLIN NUDC NUDT1 NUDT14 NUDT16 NUDT22 NUDT3 NUDT4 NUDT5 NUDT8 NUP210 NUP62 OARD1 OAS1 OASL OAZ2 OCEL1 OMA1 ORAI1 OSER1 OSGEP OSM OTUB1 OTUD5 OTULINL P2RY10 P2RY11 P2RY8 P4HTM PABPC1 PABPN1 PACS1 PAFAH1B1 PAG1 PAICS PARP10 PARP9 PARVB PBX4 PBXIP1 PCBP2 PCED1B PCF11 PCID2 PCLAF PDAP1 PDCD1 PDCD10 PDCD7 PDE4A PDE4B PDE4D PDE7A PDHA1 PDHB PDIA3 PDIA6 PDLIM2 PDLIM7 PDZD11 PELO PERP PEX2 PFKFB3 PGD PGK1 PGLS PGM2 PGP PHF1 PHF11 PHGDH PHIP PHTF1 PHTF2 PHYH PHYKPL PI4KB PIK3CD PIK3R1 PILRB PIM1 PIM2 PIM3 PIP4K2A PITHD1 PITPNB PKM PKN1 PLAAT3 PLCG2 PLCL2 PLD3 PLEK PLEKHA2 PLEKHB2 PLEKHO1 PLGRKT PLIN3 PLK2 PLK3 PLP2 PLPP1 PLTP PMAIP1 PMF1 PMVK PNISR PNP PNRC1 PNRC2 POLD2 POLD4 POLDIP2 POLDIP3 POLE3 POLE4 POLG POLR1F POLR2C POLR2E POLR2G POLR2H POLR2L POLR3GL POLR3K PON2 POP5 PPAN PPM1B PPM1K PPP1CA PPP1CB PPP1CC PPP1R10 PPP1R12A PPP1R14B PPP1R15A PPP1R2 PPP1R7 PPP2CA PPP2R3C PPP2R5C PPP3CA PPP3CC PRAF2 PRDM1 PRDX1 PRDX5 PRDX6 PRELID1 PRELID3B PREP PREX1 PRF1 PRIM1 PRKACB PRKAG1 PRKAR1A PRKAR1B PRKCB PRKD3 PRKDC PRMT1 PRMT9 PRP4K PRPF6 PRPF8 PRPS2 PRRC2A PRRC2B PRXL2C PSENEN PSMA1 PSMA4 PSMA6 PSMB1 PSMB2 PSMB3 PSMB7 PSMB9 PSMC1 PSMC3 PSMD12 PSMD13 PSMD2 PSMD4 PSMD6 PSMG3 PTAR1 PTBP1 PTGDR PTGER4 PTGES3 PTK2B PTMA PTMS PTOV1 PTP4A2 PTPA PTPMT1 PTPN18 PTPN22 PTPN4 PTPRC PTPRCAP PTTG1 PTTG1IP PUF60 PUS1 PWWP2A PXMP2 PYCARD QDPR RAB1A RAB28 RAB29 RAB37 RAB3GAP1 RAB4B RAB5C RAB8B RABAC1 RABGAP1L RAC1 RAD21 RAD9A RAF1 RANBP1 RANBP2 RAP1B RAP1GDS1 RARS2 RASGRP1 RASSF1 RASSF7 RB1CC1 RBBP4 RBL2 RBM12 RBM18 RBM23 RBM38 RBMX2 RCAN3 RCC1L RCC2 RCN2 RDH14 REPIN1 RESF1 RFC2 RFTN1 RFXANK RGL4 RGS10 RGS14 RGS16 RGS2 RHBDD2 RHOB RHOC RHOG RHOH RICTOR RILPL2 RIN3 RINL RIPOR2 RITA1 RMP64 RNASEH2A RNASEH2B RNASEH2C RNF113A RNF114 RNF125 RNF130 RNF149 RNF167 RNF187 RNF19A RNF20 RNF213 RNF220 RORA RPA1 RPA2 RPAIN RPAP2 RPF2 RPIA RPL28 RPL30 RPL36AL RPL39 RPL7L1 RPS11 RPS12 RPS19BP1 RPS25 RPS27 RPS27L RPS4Y1 RPS6KA1 RPS6KB2 RPUSD1 RRAGA RRBP1 RRP1 RSBN1 RSRC1 RSRP1 RTCA RTF2 RWDD1 RWDD4 RXRA S100A10 S100A11 S100A13 S100A4 S100A6 S1PR4 SAMD3 SAMD9L SAMHD1 SAP30BP SARAF SAT1 SAT2 SATB1 SBDS SBNO1 SCCPDH SCML4 SCNM1 SCOC SCPEP1 SDAD1 SDCBP SDF2L1 SDF4 SEC11A SEC13 SEC14L1 SEC23B SEC31A SECISBP2 SEL1L3 SELENOM SELENOS SELL SEMA4D SEPTIN11 SEPTIN7 SERBP1 SERINC3 SERPINB6 SERPINB9 SERPINE2 SERTAD1 SESN1 SET SFXN1 SFXN4 SGK1 SH2D1A SH2D1B SH2D2A SH3BGRL3 SH3BP5 SH3GLB1 SH3GLB2 SH3KBP1 SH3YL1 SHARPIN SHFL SHISA5 SHKBP1 SHMT1 SIL1 SIPA1 SIRAL2 SIT1 SKAP1 SKAP2 SKI SKIC8 SKP1 SLA2 SLAMF1 SLC16A3 SLC20A1 SLC25A33 SLC25A39 SLC25A45 SLC25A5 SLC27A2 SLC27A3 SLC2A3 SLC2A4RG SLC35A4 SLC35B1 SLC35E1 SLC37A1 SLC39A4 SLC3A2 SLC4A7 SLC7A5 SLF1 SLFN13 SLIRP SLK SLTM SLU7 SLX9 SMAP2 SMARCAD1 SMARCC1 SMC1A SMC6 SMCHD1 SMCO4 SMIM10L1 SMIM19 SMIM7 SMS SMUG1 SMYD2 SMYD3 SNAP23 SNAPC2 SNAPIN SNF8 SNRNP200 SNRNP25 SNRPA1 SNRPB SNRPC SNX1 SNX10 SNX14 SNX2 SNX4 SOCS3 SORL1 SP140L SPNS3 SPOCK2 SPPL2A SPRY1 SPRY2 SPSB3 SPTAN1 SPTSSA SQLE SQSTM1 SRGAP3 SRGN SRI SRM SRP72 SRPK1 SRRT SRSF11 SRSF2 SRSF3 SRSF7 SRSF8 SSBP4 SSH2 ST6GALNAC4 ST6GALNAC6 STARD3 STARD3NL STAT1 STAT3 STAT4 STAU2 STING1 STIP1 STK10 STK16 STK17A STK17B STK24 STMN1 STMP1 STN1 STOML2 STT3B STUB1 STX18 STX4 STX5 STX7 STX8 STXBP2 SUB1 SUCLA2 SUCLG1 SUCLG2 SUN2 SUPT7L SURF2 SURF4 SUSD3 SUZ12 SWI5 SYAP1 SYMPK SYNE1 SYNE2 SYTL3 TACC3 TADA3 TAF1D TAF7 TANK TAOK3 TAP1 TAPBP TAPBPL TATDN1 TAX1BP3 TBC1D7 TBCA TBCB TBCD TC2N TCEA2 TCEAL1 TCEAL8 TCTA TCTN3 TECR TENT4B TERF1 TES TESPA1 TEX264 TEX30 TFDP1 TFDP2 TFPT TGFB1 TGFBR2 TGIF1 THAP11 THEM4 THEMIS THEMIS2 THRAP3 THYN1 TIE1 TIMCC TIMM10B TIMM13 TIMM50 TIMM8B TIMM9 TKT TLE1 TLE4 TLE5 TLN1 TM7SF2 TM7SF3 TM9SF2 TM9SF3 TMA16 TMBIM1 TMED1 TMED10 TMED3 TMED5 TMEM101 TMEM11 TMEM126B TMEM141 TMEM147 TMEM14C TMEM167A TMEM170A TMEM205 TMEM208 TMEM222 TMEM223 TMEM248 TMEM50B TMEM69 TMEM70 TMF1 TMIGD2 TMSB10 TMUB1 TMX4 TNF TNFAIP3 TNFAIP8 TNFRSF14 TNFRSF18 TNFRSF25 TNFRSF4 TNFSF10 TNFSF13B TNFSF14 TNIK TNIP1 TOB1 TOMM20 TOMM40 TOMM7 TOR3A TOX TP53 TP53RK TPGS1 TPGS2 TPI1 TPMT TPP2 TPR TRA2A TRABD TRADD TRAF3IP3 TRAPPC3 TRAPPC4 TRAT1 TREM2 TRIAP1 TRIM22 TRIM28 TRIM33 TRIM44 TRNAU1AP TSEN15 TSEN34 TSNAX TSPAN17 TSPAN31 TSPAN32 TSPAN5 TSR2 TSR3 TSTD1 TTC1 TTC19 TTC39C TTLL10 TUBA1A TUBA1C TUBA4A TUBB4B TUSC2 TUT4 TXK TXLNA TXN2 TYMS TYROBP U2AF2 UAP1 UBA2 UBA6 UBAC1 UBALD1 UBALD2 UBASH3B UBB UBC UBE2F UBE2G1 UBE2J2 UBE2K UBE2N UBE2R2 UBE2V2 UBE2Z UBL3 UBL7 UBQLN1 UBTF UBXN6 UCP2 UFC1 UNC13D UNC93B1 UPF2 UPF3B UQCC4 UQCR11 UQCRB UQCRC1 UQCRC2 URI1 URM1 UROS USB1 USP1 USP15 USP3 USP36 USP5 UTP11 UTP23 UTP6 VAPA VARS1 VASP VCF1 VDAC1 VEZT VIM VMA22 VPS13C VPS16 VPS25 VPS26A VPS26C VPS28 VPS37B VPS45 VPS51 VRK1 VRK3 VSIR VTI1B WARS1 WASF2 WBP1L WBP4 WDFY1 WDR18 WDR26 WDR41 WDR43 WDR45 WDR46 WDR54 WDR82 WDR83OS WDSUB1 WIPF1 WIPF3 WNK1 WTAP XCL1 XCL2 YEATS4 YIPF1 YIPF4 YME1L1 YPEL3 YTHDC2 YTHDF2 YWHAB YWHAE YWHAG YWHAQ YWHAZ YY1 ZBED11 ZBED5 ZBP1 ZBTB16 ZBTB38 ZC3H11A ZC3H12A ZC3HAV1 ZCCHC9 ZCRB1 ZDHHC3 ZDHHC6 ZEB2 ZFAND2A ZFAND2B ZFYVE28 ZNF101 ZNF207 ZNF226 ZNF24 ZNF267 ZNF302 ZNF326 ZNF331 ZNF414 ZNF428 ZNF493 ZNF593 ZNF638 ZNF683 ZNF706 ZNF83 ZNF830 ZNF880 ZNFX1 ZNHIT6 ZNRD2 ZSWIM7
Column: elife-77335-supp3.xlsx-NK_KRT81_KLRC1-gene

Genes (1341): A1BG AAMP AATF ABHD17A ABI3 ABRACL ACAA1 ACADVL ACAP1 ACAT2 ACIN1 ACO2 ACP5 ACTR6 ADAM8 ADCY7 ADD1 ADD3 ADGRE5 ADGRG1 ADI1 ADISSP ADRB2 AFTPH AGPAT2 AIMP1 AKAP13 AKAP17A AKIRIN1 AKIRIN2 AKNA AKR1C3 ALOX5AP AMD1 ANAPC11 ANAPC16 ANKLE2 ANKRD11 ANP32B ANXA2 ANXA4 ANXA5 ANXA6 AOAH AP1S1 AP1S2 AP3B1 AP3M2 AP3S1 APBA2 APLP2 APMAP APOBEC3H APOE AQP3 AREG ARF4 ARHGAP18 ARHGAP30 ARHGEF1 ARID4A ARID4B ARID5A ARID5B ARL14EP ARL16 ARL4A ARL4C ARL6IP1 ARL6IP4 ARL6IP6 ARMCX6 ARPC4 ARRDC3 ASAH1 ASCC3 ASF1A ASH1L ATF3 ATF4 ATF7IP2 ATG3 ATIC ATM ATP5IF1 ATP5MJ ATP6AP2 ATP6V0B ATP6V0E2 ATP6V1D B3GAT3 B4GALT4 BAK1 BAZ1B BAZ2A BCL11B BCL2 BCL2A1 BCL2L1 BEX2 BIN2 BIRC2 BIRC3 BLVRA BOLA3 BRD10 BRD2 BST2 BTG3 BTN2A1 C12orf75 C16orf54 C18orf21 C1GALT1 C1QA C1QB C1orf122 C1orf162 C1orf174 C1orf21 C1orf52 C1orf56 C21orf91 C3 C3AR1 C6orf62 CABIN1 CACUL1 CACYBP CALCOCO2 CALM3 CAMK4 CAMTA1 CANX CAPG CAPNS1 CARD19 CARD8 CARHSP1 CASP1 CBFB CBX3 CBX6 CCDC167 CCDC25 CCDC28A CCDC59 CCDC69 CCDC82 CCDC88C CCDC90B CCDC91 CCL3 CCL3L3 CCL4 CCL4L2 CCL5 CCM2 CCND2 CCND3 CCNH CCR5 CCR7 CCT2 CCT6A CD160 CD2 CD244 CD247 CD27 CD28 CD2BP2 CD300A CD320 CD3E CD4 CD40LG CD44 CD46 CD47 CD5 CD58 CD6 CD68 CD69 CD7 CD70 CD74 CD81 CD82 CD8B CD96 CDC25B CDC26 CDC40 CDC42EP3 CDC42SE1 CDK2AP2 CDKN1A CDKN1B CDKN2A CDKN2D CEBPB CEBPD CEBPG CELF2 CEMIP2 CENPC CEP57 CERS2 CES1 CFAP97 CHCHD1 CHCHD5 CHD3 CHD4 CHD9 CHI3L2 CHIC2 CHMP1B CHMP3 CHORDC1 CHST12 CIB1 CISD2 CISD3 CISH CKLF CKS2 CLDND1 CLIC3 CLIP1 CLK3 CLPP CMC1 CMC2 CMPK1 CMTM3 CMTM6 CMTM7 CNBP CNIH4 CNN2 CNOT1 CNOT4 CNPY3 CNTRL COA1 COA3 COA4 COA5 COA6 COMMD1 COMMD2 COMMD3 COPB2 COPS2 COPS4 CORO1B COTL1 COX14 COX16 COX17 COX19 COX20 COX7A2L COX8A CPNE7 CPSF6 CRBN CREM CRIP1 CRLF3 CSK CSRNP1 CST7 CTDNEP1 CTDSP1 CTLA4 CTSA CTSB CTSH CTSL CTSS CTSW CWC25 CX3CR1 CXCR3 CXCR6 CYB5A CYB5R3 CYBA CYBC1 CYFIP2 CYRIB CYSTM1 CYTH1 CYTIP CZIB DAZAP2 DCAF11 DCPS DCTD DCUN1D5 DDB1 DDRGK1 DDX24 DDX3X DDX46 DDX6 DEGS1 DEMA1 DENND1B DERL2 DGCR6L DGKA DGKD DGKZ DGUOK DHRS3 DHX9 DIAPH1 DIP2A DNAJA1 DNAJA2 DNAJB1 DNAJB9 DNAJC15 DNAJC2 DNAJC3 DNAJC4 DNAJC7 DNAJC9 DNASE2 DNPEP DNPH1 DOCK10 DOCK11 DOCK2 DOK2 DPP4 DPP8 DRAP1 DSTN DTNBP1 DUSP1 DUSP2 DUSP4 DUT DYNLL1 DYNLT3 E2F4 EBP ECHDC1 EED EEIG1 EFHD2 EGR1 EIF2AK2 EIF2B1 EIF2S1 EIF3G EIF3J EIF4A3 EIF4E EIF4EBP1 EIF4EBP2 ELAVL1 ELF1 ELMO1 ELOC ELOVL5 EMB EML4 EMP3 EPC1 EPS15 EPSTI1 ERAP2 ERBIN ERCC1 ERGIC2 ERN1 ERP29 ESD ETF1 ETFB ETNK1 EWSR1 EXOG EXOSC9 EZR FABP5 FAM107B FAM120A FAM162A FAM177A1 FAS FBXL15 FBXO25 FBXO7 FCER1G FCGR3A FCGRT FCRL6 FDFT1 FERMT3 FGFBP2 FGR FKBP1A FKBP3 FLI1 FLII FLNA FLT3LG FMNL1 FOS FOSL2 FOXN3 FOXP1 FRMD4B FTH1 FXYD5 FYB1 FYN G3BP1 G3BP2 G6PD GABARAP GABARAPL2 GALM GAPDH GATA3 GBP1 GBP4 GBP5 GCHFR GFOD1 GGA1 GGCT GGNBP2 GGPS1 GIT2 GLO1 GLRX5 GLTP GLUD1 GMIP GMPS GNAI2 GNL1 GNLY GNPAT GNPTAB GNPTG GOLGA4 GOLGA8B GORASP2 GPAA1 GPATCH8 GPI GPKOW GPR171 GPR183 GPR65 GRK2 GRK6 GRN GSK3B GSTP1 GTF2B GTF2H5 GTF3C1 GTF3C6 GUSB GYG1 GZMB GZMH GZMK GZMM H1-2 HACD4 HADHA HADHB HARS1 HAT1 HAUS1 HAVCR2 HBB HCST HDAC1 HDDC2 HDLBP HEBP2 HELZ HENMT1 HERPUD1 HEXA HEXB HINT1 HLA-C HLA-DMA HLA-DPA1 HLA-DQA1 HLA-DQB1 HLA-DRA HLA-DRB1 HLA-DRB5 HLA-E HLA-F HM13 HMG20B HMGB2 HMGN2 HMGN4 HMGXB4 HMOX1 HNRNPLL HOPX HPCAL1 HPS1 HSD17B10 HSH2D HSP90AB1 HSP90B1 HSPA1A HSPA1B HSPA8 HSPA9 HSPB1 HSPBP1 HSPD1 HSPE1 HSPH1 ICAM3 ICOS ID2 IER2 IER3 IFI27 IFI35 IFI44 IFI44L IFI6 IFIT3 IFITM2 IFNG IFNGR1 IFRD1 IFT25 IGF2R IGFBP7 IKZF3 IL21R IL2RB IL7R ILK ILKAP IMMT IMPDH2 INPP4B INPP5D INSIG1 INTS10 INTS11 IQGAP2 IRF2 IRF7 IRF8 ISCA1 ISG15 ISG20 ISG20L2 ITGA4 ITGAL ITGAM ITGB1 ITGB1BP1 ITGB2 ITGB7 ITK ITM2A ITM2C JAML JMJD1C JPT1 JUN JUNB KANSL1 KCNAB2 KDM5A KLF2 KLF3 KLF6 KLHDC2 KLHDC3 KLHDC4 KLRD1 KLRF1 KLRG1 KPNB1 LAG3 LAIR1 LAIR2 LAMTOR1 LAP3 LARS1 LASP1 LAT2 LBR LCP2 LDHA LDHB LDLRAD4 LENG8 LEPROTL1 LGALS3 LGALS9 LIMS1 LITAF LIX1L LNPEP LPAR2 LPAR6 LPCAT1 LPIN1 LPP LPXN LRBA LRIF1 LSM4 LTA4H LTAP1 LTB LY6E LYAR LYRM2 LYSMD2 MAF MAL MAP3K11 MAP3K2 MAP3K8 MAP4K1 MAP7D1 MAPK1 MAPKAP1 MAPKAPK3 MAT2B MATK MAZ MBP MCL1 MCUB MDFIC MDM4 MECP2 MED15 MED28 MED29 MED30 MESD METTL17 METTL9 MIA3 MIB2 MIEN1 MIF MIF4GD MITD1 MLEC MLLT3 MLLT6 MMP24OS MOAP1 MPDU1 MRFAP1 MRPL1 MRPL10 MRPL13 MRPL17 MRPL19 MRPL22 MRPL24 MRPL3 MRPL32 MRPL4 MRPL52 MRPL55 MRPL57 MRPL9 MRPS11 MRPS18A MRPS7 MT-ATP6 MT-CO1 MT-CO2 MT-CYB MT-ND4 MT-ND6 MT1F MT1X MT2A MT3 MTCH1 MTERF4 MTHFD2 MTIF3 MTLN MTPN MTRFR MVD MX1 MX2 MYADM MYC MYCBP2 MYDGF MYH9 MYLIP MYO1F MYO1G MZT1 MZT2A N4BP2L1 NAA10 NABP1 NAGK NAP1L1 NAPA NAPRT NASP NBEAL1 NCBP2AS2 NCF1 NCF4 NCOA7 NCR3 NDFIP1 NDUFA3 NDUFB7 NDUFC1 NDUFS2 NDUFS5 NECAP2 NEDD9 NEU1 NFATC2IP NFE2L2 NFKBIZ NFU1 NHERF1 NIBAN1 NICOL1 NINJ2 NKAP NKG7 NME3 NMI NMRK1 NOC2L NOL7 NOP58 NOSIP NPM1 NR4A1 NR4A2 NSMCE3 NSRP1 NT5C3A NTMT1 NUCKS1 NUDCD2 NUDT1 NUDT14 NUDT3 NUDT4 NUDT5 NUFIP2 OAS1 OASL OAZ2 OCIAD2 ODC1 ODF2L OGA OGFR ORAI1 OSGEP OSM OTULINL OXNAD1 P2RY10 P2RY8 PABPC1 PAFAH1B3 PAG1 PARP10 PARP14 PARP4 PARP8 PARP9 PARVG PBX4 PBXIP1 PCBP2 PCED1B PCF11 PCGF5 PCM1 PCNA PCSK7 PDCD1 PDCD10 PDCD2 PDCD4 PDCD5 PDCL3 PDE3B PDE4B PDE4D PDE7A PDXDC1 PDZD11 PEBP1 PEF1 PEPD PERP PEX39 PFDN1 PFKFB3 PGAM1 PGK1 PGM1 PHB1 PHF11 PHF20 PHF5A PHIP PHKG2 PHPT1 PHTF2 PIGBOS1 PIGC PIGT PIK3IP1 PILRB PIM1 PIM2 PIP4P1 PITPNC1 PLAC8 PLD3 PLEK PLEKHA1 PLEKHA2 PLEKHF1 PLEKHO1 PLIN2 PLK3 PLP2 PLSCR1 PMAIP1 PMPCB PMVK PNP POLD4 POLDIP2 POLR1H POLR2G POLR3K PPA1 PPCS PPHLN1 PPID PPIE PPIL3 PPM1K PPP1CC PPP1R15A PPP1R2 PPP2R2A PPP2R5C PPP2R5E PPP4R3A PRCC PRDX1 PRDX3 PRELID3B PRF1 PRKCB PRKCH PRKRA PRMT2 PRMT9 PRNP PRPF40A PRPS2 PRSS23 PSMB4 PSMD1 PSMD12 PSMD14 PSMD9 PSME3IP1 PSMF1 PSPC1 PSTPIP1 PTBP3 PTDSS1 PTGDR PTGDS PTGER2 PTGES3 PTMS PTP4A2 PTPN1 PTPN12 PTPN6 PTPRA PTPRCAP PTPRE PTTG1 PUM1 PXN PYCR2 PYHIN1 R3HCC1 R3HDM4 RAB11FIP1 RAB14 RAB18 RAB29 RAB37 RAB5A RAB9A RABGAP1L RABGGTB RALA RAN RANBP1 RANBP2 RANGRF RAP1GDS1 RAP2C RASAL3 RASGRP1 RASGRP2 RASSF1 RASSF7 RB1 RBBP4 RBMX2 RBPJ RCAN3 RCBTB2 RCN2 RDH11 REEP5 RELA REST REX1BD RGCC RGL4 RGS1 RGS10 RGS19 RHNO1 RHOB RHOH RHOT2 RIN3 RIPOR2 RNF114 RNF115 RNF126 RNF138 RNF149 RNF181 RNF19A RNF213 RNPEPL1 RO60 ROMO1 RPA2 RPAIN RPL24 RPL28 RPL3 RPL36 RPL36A RPLP0 RPLP1 RPP30 RPS17 RPS27L RPS4Y1 RPS6KA1 RPS6KA3 RRAS2 RSBN1 RSF1 RTCA RTN4 RUNX1 RUNX3 S100A10 S100A11 S1PR4 S1PR5 SAE1 SAMD3 SAMD9L SAMM50 SAMSN1 SAP30BP SARAF SASH3 SCFD1 SCML4 SCNM1 SCRN2 SDAD1 SDCBP SDF2 SDF2L1 SDHB SDR39U1 SEC61A1 SEC63 SECISBP2 SELENOM SELL SEPTIN6 SERINC1 SERP1 SERPINB1 SERPINB6 SERPINB9 SETD2 SF3A2 SF3B3 SFT2D1 SFXN1 SH2D1A SH2D1B SH3BP2 SH3BP5 SH3KBP1 SIGIRR SIPA1 SIRPG SIRT2 SIRT7 SIT1 SIVA1 SKA2 SLAMF1 SLAMF6 SLC25A20 SLC2A3 SLC35B2 SLC3A2 SLC71A1 SLC7A5 SLF1 SLX9 SMAP1 SMARCA5 SMC5 SMCHD1 SMG1 SMIM15 SMIM19 SMIM20 SMS SNAP29 SNAP47 SNAPC5 SNF8 SNRNP25 SNRNP70 SNRPB2 SNRPD1 SNRPD3 SNRPG SNRPN SNX1 SNX20 SOCS1 SOCS3 SORL1 SP100 SP140 SP3 SPN SPNS3 SPOCK2 SPON2 SPOP SPP1 SQOR SRA1 SREK1IP1 SRPK2 SRRM2 SRRT SRSF5 SRSF7 SRSF8 SS18L2 SSH2 SSRP1 ST8SIA4 STARD3NL STARD7 STAT1 STAT4 STAU1 STK17A STK17B STK38 STMN1 STMP1 STT3B STX5 STX8 SUN2 SUPT16H SUPT3H SUSD3 SWI5 SYAP1 SYF2 SYNE1 SYNGR2 SYPL1 SYTL1 SYTL2 SYTL3 TACC3 TAF12 TAF3 TAGLN2 TANK TAOK3 TATDN1 TBCD TBX21 TC2N TCEAL8 TERF1 TESPA1 TFDP1 TFDP2 TGFB1 TGFBR2 TGIF1 THEM4 THEMIS THEMIS2 TIGIT TIMM13 TIMM17A TIMMDC1 TIMP1 TIPRL TLE4 TLE5 TLN1 TM2D3 TM9SF3 TMC6 TMED10 TMED4 TMEM101 TMEM106C TMEM109 TMEM123 TMEM126A TMEM134 TMEM147 TMEM14A TMEM14B TMEM14C TMEM160 TMEM167A TMEM243 TMEM43 TMEM71 TMEM87A TMF1 TMIGD3 TMOD3 TMX1 TNF TNFAIP3 TNFAIP8 TNFRSF18 TNFRSF1A TNFRSF25 TNFRSF4 TNFSF10 TNFSF12 TNFSF13B TNFSF14 TNIK TNIP1 TNIP2 TOB1 TOMM20 TOMM5 TOR1A TOR2A TOX TOX4 TP53I13 TPGS1 TPP1 TPRKB TPST2 TPT1 TRADD TRAPPC2 TRAPPC4 TRAT1 TRIM22 TRIM38 TRNAU1AP TSLIG3C TSNAX TSPAN32 TSPYL2 TTC14 TTC19 TTC3 TTC38 TTC39C TUBA1B TUBA1C TUBA4A TXK TXN TXNDC12 TXNDC15 TXNDC17 TXNL1 TXNL4A TYMP TYROBP TZMP1 UBA2 UBA3 UBAC2 UBALD2 UBB UBC UBE2F UBE2G1 UBE2J2 UBE2L3 UBE2L6 UBE2N UBE2V2 UBE3A UBLCP1 UBN1 UBQLN1 UBTF UBXN6 UCHL3 UCP2 UFL1 UGP2 UHMK1 UQCC2 UQCC3 USB1 USE1 USP10 USP15 USP16 USP3 USP34 USP36 VAMP2 VDAC1 VDAC2 VIM VKORC1 VMP1 VPS16 VPS26A VPS26B VPS29 VPS36 VPS4A VSIG4 WAPL WDR54 WIPI2 WNK1 XAB2 XAF1 XBP1 XCL1 XPC XPO6 YARS1 YBEY YIF1A YME1L1 YPEL1 YPEL3 YWHAE YWHAZ ZAP70 ZBP1 ZBTB35 ZC3H12A ZC3HAV1 ZDHHC24 ZDHHC6 ZEB2 ZFAND5 ZFP36L1 ZFP36L2 ZFYVE28 ZMAT2 ZMYM2 ZNF101 ZNF24 ZNF331 ZNF638 ZNF644 ZNF655 ZNF683 ZNF90 ZNHIT3 ZNRD2 ZYX
Column: elife-77335-supp3.xlsx-NK_FGFBP2-gene

Paper: PMC9681209 (part 3 of 5)
